Gene lists read by software from the paper's tables and supplementary files (Rummagene). Names were converted to human gene symbols, whatever the organism studied; row order is not kept.

Genes (13): B2M, GAPDH, HMBS, HPRT1, MRPL39, PPIA, PPP1R11, RPL13A, RPS15, SDHA, TBP, UXT, YWHAZ
Column: vetsci-12-00714.nxml-Table_3-Country

Genes (12): ACTB, AHR, CADM2, CHKB, EPAS1, HPGDS, HSF1, KLF6, MC4R, SORBS1, SOX6, TLR2
Column: vetsci-12-00714.nxml-Table_3-Gene

Paper: PMC12390255
